Paper: PMC12661044 (part 3 of 12)
Gene lists read by software from the paper's tables and supplementary files (Rummagene). Names were converted to human gene symbols, whatever the organism studied; row order is not kept.

Column: 41598_2025_23435_MOESM9_ESM.xlsx-GDSC_PDX_DNA_REPi_EM-Gene_Symbol
Genes (711): TNFRSF11B HTATIP2 RAB39B SNX9 STEAP1 AHNAK2 NFIB LIMA1 TLCD1 FMNL2 RILPL2 STAP2 CRIM1 KRT80 BLVRA GYPC F3 C16orf54 ALDH5A1 MAP7 ANXA2 ASPHD1 PXDN NTN4 GMFG ARID3A ARHGAP29 ENAH ABCC3 RUNX3 NELL2 GALNT3 NUPR1 SDC1 FES CYBA ST14 GLB1L2 CORO7 LMO2 TIFA BCAR3 TUBB2A NECTIN3 RHOD MECOM CAV2 FOSL1 FTH1 FAM241B MYO1B MIMS2 CD53 CHI3L2 PLEKHO1 UPP1 S100A16 C3 GCSAM CLIP4 GNG7 PVRIG BAHCC1 PDE7A ATP8B1 MYLK GRAMD2B SCARB2 PLEK2 HDGFL3 TCEAL9 MYOF ANXA6 C1S AREG ANXA1 CD276 ARHGAP30 ACAP1 EVI2B GDF15 CCN2 AMIGO2 PDP1 IL13RA1 PTPN22 RRAS LGALS3 SERINC2 COL4A5 FLNC RAB34 TLE1 EMP2 S100A2 WLS RAC2 PCBD1 SRXN1 MID1 PLOD2 ELF3 EPSTI1 THAP10 DKK1 NT5E PCDH9 CDC42BPB EPS8 METRN FLI1 ERRFI1 AKAP12 RAI14 IFI16 PLAU ARHGEF5 RASEF FZD6 SERPINE2 THBS1 PDGFC S100A14 TMBIM1 POU2AF1 MYO1C RNF128 DOCK10 LMNA ARMH1 CYFIP2 PIK3CG COL8A1 LAPTM4B INHBB ZNF711 IER3 LOX RHPN2 BAMBI IGF2BP2 LAT2 GNA11 NAV2 SYK CKB IRF8 ID4 TNFSF13B PNMA8A CTSB SAMSN1 CELF2 APOBEC3G KRT18 NR2F2 RAB17 PRKCZ ENC1 ACTN1 NRROS GNG12 DDX3Y RHOBTB3 RASSF2 EAF2 PREX1 TMC4 MGMT PRKAG2 PXDC1 EFEMP1 KLF5 SIX4 SSBP2 MATN2 LUM RUBCNL CTHRC1 SERPINB1 SPR PTGR1 TBC1D2 MGST1 MYO1F GALNT11 TNF N4BP2L1 BTK FAT1 LARP6 LSR CHST11 NUP210 HSPA2 APBB1IP IGFBP6 DHX32 AJUBA VIM PXK SLAIN1 HLA-DPA1 E2F2 MYO6 BAG3 CTSZ NLRC5 DOCK2 TGFBI UGT3A2 HLA-DQB1 SH2D3C MFNG CXCR4 STARD10 MEF2C WWC1 RBM38 COL18A1 MYBL1 YES1 BATF S100A6 TNC MYO1G RAG1 GLCCI1 RABGAP1L PDLIM1 LGALS3BP SVIL DUSP4 AASS TAF4B TMEM131L PLK2 CD48 CDH3 LIMCH1 ANKRD1 ZNF462 GOLM1 TNFAIP3 PLAT PRKCB SYTL2 NRIP1 MDK COL4A1 IGLL5 ADAM9 IFTAP CXCL1 BEX4 CALD1 ELF1 CASP1 PARVA GATA6 MAP1B FUCA2 TPST1 CDH2 MARCKS SDC2 WWC2 PIK3AP1 VAV1 GPRC5C CD70 PLCG2 PINK1 DSG2 TUBB3 GPX2 TIMP2 TNFRSF12A S100A13 HSPA1B RTL8C MAGED1 BCL11B ADGRA3 IGFLR1 TUBB6 SOX9 PTGFRN CD9 TIMP3 FRMD6 LYL1 RAB25 RAB32 AGR2 CCN1 BLM HLA-DPB1 YAP1 HACD1 PTPN7 RND3 POU3F2 S100A4 AXL CORO1A TJP1 FAM117A CYFIP1 B3GALNT1 AEBP1 PMEPA1 LAPTM5 AKR1C2 BATF3 PSMB9 RAB11FIP5 ICAM2 ITGB5 FERMT2 TSPAN6 SGK1 HES4 HMGN5 TCEAL3 TMEM98 MTCL1 DDR1 LRP11 CD74 BACE2 ITM2A SH3PXD2B CLIC3 IGFBP2 CD55 TWF1 HCLS1 PPP1R26 SLFN11 S100A10 LCP1 TFPI NLGN4X POPDC3 TPBG CD59 LTBR PLCL2 POGLUT3 NRN1 FAM20C STK26 SACK1H ICA1 IFI27 SLC17A9 DEF6 LPXN TBC1D10C TMEM45A LOXL1 JAKMIP2 AHNAK MYB PIR BIN2 PPIC ADGRL2 EPCAM MANBAL TM4SF1 PIM2 TSC22D1 C19orf33 BLVRB ASAP2 DUSP2 ATF5 HVCN1 TRIP6 FN1 FHL2 CD151 CARD8 KRT19 LAMB2 XYLT1 CKAP4 PTPRC STAT5A ITGA6 RFTN1 FJX1 UGCG NCF4 PTPN6 CD44 PRSS23 MICALL2 MGLL SERPINH1 CSF2RB MLF1 WWTR1 KRT15 EDN1 DAB2 SLC43A3 P3H4 COL4A2 LAMB1 PAM GTF2IRD1 IFI30 CEBPD TNNT1 CLDN7 OSBPL1A GPX8 CFL2 GPC2 IFITM3 SHROOM3 ARHGDIB CTBP2 DHRS3 BCL9L MOB3A CCDC80 CTSS KRT8 WIPI1 PPARG GAS1 HTRA1 RCSD1 APP ESRP2 KRTCAP3 ITGAL TSPAN13 GSTA4 ITGA4 DCBLD2 HEBP1 FOXQ1 KLF4 CNKSR3 SRGN IQGAP2 PLPP3 ATP9A BMP4 BEND5 TRAF3IP3 CAPN2 EGR1 SCG2 CTSV PTPRM ANXA5 ATP1B1 NQO1 FNDC3B ITGB1 IFITM2 FGFBP1 PNPLA3 PALLD HOXD13 PAG1 DOCK8 GIMAP2 KRT7 PHLDA1 SGCE FKBP10 EXT1 EFNA1 PROSER2 NUDT11 SERPINE1 SDC4 AVPI1 ITGB2 JUP CLDN1 PPP3CC RNASEH2B FOXC1 PHLDB2 ADA CDS1 SULF2 MFAP4 TACSTD2 MAP4K1 NCF2 TNFAIP8 SPARC WDFY4 SNX7 ST6GAL1 CTTN AGRN ASPH TSPAN4 P4HA2 SFN SUSD3 CTDSPL RIN2 TACC2 DUSP23 SPRY2 ARHGEF10 BAIAP2L1 SH2D4A FSTL1 TMEM51 SH3D19 CAMK2N1 TANC1 FNBP1 ITPR1 LAMC1 FAM114A1 LGMN COL1A2 VPREB3 ID1 AKNA SHTN1 MEST MITF ME1 EMB ACSL5 ALDH1A1 PAPSS2 SEMA3C KDELR3 SATB1 PRRG1 TCIM NECTIN2 ST6GALNAC2 RAB13 FOS DSP ADAMTS1 RASAL3 KRT81 MBOAT2 CST3 CDKN2A LEF1 HOOK1 GAS2L3 PLPP2 SEMA3A TUBB2B PLEKHA1 ITGA2 PTPRK GPRC5A TPM1 SLC38A5 RAB31 NCKAP1 SELENOW CCDC28B MOCOS AKR1C1 EPHA2 CAP2 IFIT1 PTN GNAI1 HSPB8 AIM2 TOM1L1 ARHGAP45 SPATS2L CD3D PRKD1 VEGFC ANXA3 MGST2 ARHGAP4 TRIM2 IGLL1 CCND2 SMARCA1 CTNNA1 AHR WIPF1 FBXO32 LAMA3 SRPX CLEC2D SERTAD4 PTK2 DOCK11 CCND1 LAMC2 NMU TNFRSF21 IL2RB PLBD1 DENND2D CNTRL DLC1 VAMP8 MLPH QPCT APOBEC3B TCF4 P2RY10 VASN NPDC1 RBFOX2 GAS6 HLA-DMA HSPA1A CPE TSPAN33 TEAD4 GSN P2RX5 UACA SLA FERMT3 MEX3A SRPX2 RGS16 CDCP1 BST2 PLS3 KLK1 CBFA2T3 TGFB1I1 ST8SIA4 PRXL2A PAWR RGS20 SQOR CENPV SELENOM TUSC3 ARMCX2 PYGL SNAI2 MND1 SERPINB6 PMP22 NLRC3 AP1M2 CAMSAP2 CNN3 AFAP1 LY75 JUN HS3ST4 TGIF1 CEP15 ITPRIPL2 SOWAHC RBM47 TESC PTPRF BDNF ANXA4 NIBAN2 EMP1 SLC16A4 SPINT2 TSPAN8 ADORA2B ADM ID2 CLDN4 CRIP2 MET C1R SLC43A1 IFI6 CCL3 TRIM22 GIPC1 PIMREG LRRC8C HES1 RBM11 FBXO43 ALDH1A3 PPM1H FARP1 IRAG2 ZNF22 TM6SF1 OAT CXCL2 CDH1 CTSL CSK LYN COL3A1 HYI GULP1

Column: 41598_2025_23435_MOESM9_ESM.xlsx-GDSC_PDX_DNA_REPi_EC-Gene_Symbol
Genes (848): IL21R XYLT1 DSTN CD74 P2RX5 TNFRSF11B NLGN4X ZNF711 RAB13 IFI6 WWC1 UPP1 CD52 TESPA1 COL8A1 SERPINH1 CCR7 CST3 NT5E HACD1 CCN2 CST7 DUSP2 TUBA1A COL18A1 LRP11 LCP2 PMP22 TOM1L1 ATP9A B3GALNT1 MLLT11 PROSER2 RHOD CASP1 MT2A PPIC MBOAT2 FOS DOCK8 ANXA2 CHI3L2 AXL POU3F2 ARHGAP15 CCND2 CTSG EPSTI1 LAMB2 SFN SMARCA1 HS3ST4 PTPN7 TESC PTGFRN CD79A ANXA5 NPY DDR1 CXCL1 PTGR1 GNAI1 GPC2 PIK3CG RAI14 KLHL6 ADAMTS1 CRIP2 ANKRD1 HLA-DRA RAB34 RAB11FIP5 CCDC28B RAB33A LMNA GULP1 GSN LAMC2 DEF6 CAV2 NUDT11 GATA6 THBS1 TSPAN6 LDOC1 KLF5 PXDC1 SCG2 DOCK10 FNDC3B RBFOX2 FAM20C BLK SCML1 AVPI1 GALNT3 E2F2 IFTAP PERP MGST1 SUSD3 DSG2 CCN1 CRIM1 AGRN YAP1 KRT19 CPE TGFB1I1 GRP NELL2 SNX9 CYFIP2 LGMN MYOF SERPINB1 ACTN1 BEND5 S100A4 EVI2B SERPINB5 DTX4 FAM114A1 CYFIP1 ARMCX2 FLNC SPINT2 EDN1 SNAI2 KRTCAP3 ALOX5AP RABGAP1L SPP1 FLT3 PHLDB2 RBM38 ITGB1 TBC1D10C RUBCNL PRKCB S100A13 APBB1IP RUNX3 CLIP4 PPM1H FUCA2 PAM ID4 JAKMIP2 TFAP2B NCKAP1L FOXQ1 CTSB KLK1 ITM2A MLPH LY86 CD70 LCN2 RGS20 TWF1 SACK1H CD69 ITGA4 CD48 PTPN22 LIMCH1 COL3A1 SCARB2 ASPHD1 BAIAP2L1 TM6SF1 SMAGP LYZ TMEM98 HLA-DPB1 TRIM2 DSP RBM47 CDH1 CNN3 TLE1 GPRC5C C1R CNKSR3 TLCD1 GOLM1 LAMB1 TBC1D2 P2RY8 PAWR LSR YES1 BEX4 JCHAIN ANXA6 RHPN2 BAG3 GPX8 TSC22D1 NREP NPDC1 CD276 TIMP3 PTK2 PMEPA1 ARHGEF10 TIFA PPP1R26 PTN SRPX2 FN1 PYGL NR2F2 ATP8B4 ZNF671 MAL2 SPR ZNF22 GAS2L3 CCND1 DCBLD2 GLCCI1 NR0B1 THAP10 IGFBP6 KDELR3 TPM1 IER3 CD9 LMO2 RNASE2 EFNA1 LYL1 CXCL2 HLA-DMA TUSC3 IL18 WIPF1 FRMD6 BDNF P2RY10 TGFBI PLLP LAT2 PAPSS2 CST6 PDGFC STAP1 GNG12 IRAG2 PLEKHA1 PHLDA2 HEBP1 ANXA1 CCL3 PDE7A CDC42BPB CTDSPL RRAS GTSF1 EFNA5 TNFRSF12A DENND2D PTPRF PTPRM KRT81 CYBA SH2D4A AIM2 RNASEH2B COXFA4L3 IGLL1 LGALS3BP TPST1 MYO1C ICA1 CD300A NTN4 ITGB5 TUBB2A FGFBP1 VIM STARD10 ASPH NAV2 FLI1 PTPRCAP TMBIM1 CAP2 TACC2 IGFLR1 DKK1 ARHGAP4 FARP1 BEX3 ARHGAP45 SERPINB6 STEAP1 PNMA8A AKNA BATF UGT3A2 MOCOS ARHGEF5 GNG11 PRSS23 CAMK2N1 HLA-DPA1 SH3PXD2B ATF5 CD38 PXDN LST1 SPN ADAM9 BLM SH2D3C NECTIN2 PLEKHO1 CTSL SEMA3A PAG1 MGST2 MID1 COL1A2 EAF2 VPREB1 ADGRA3 LARP6 RNF128 ESRP2 IFI16 DHX32 TCL1A PCBD1 IRF4 SAMSN1 NCF4 SGCE CLIC3 ITGA6 KRT80 CYTIP SASH3 TIMP1 ZNF462 RTL8A ADIRF PRAC1 MEF2C TNNT1 AEBP1 PLCL2 CTSS ERRFI1 PPARG AKR1C1 SLC38A5 S100A10 ALDH1A3 CTHRC1 FNBP1 RGS1 PREX1 TGIF1 TCEAL1 IL2RB CENPV NUPR1 CD55 ST6GAL1 DYNLT3 GNG7 C3 CTBP2 UGCG CEP15 PROCR TANC1 PLEK COL4A5 SERTAD4 HSPA1A RAC2 S100P PLS3 HES4 CLDN4 ITGB2 APP RAG1 STAT5A NUP210 FTH1 RASEF HCLS1 RAB31 CDCP1 PLCG2 ICAM2 BMP4 EGR1 LCP1 SRXN1 TSPAN33 ME1 ATP1B1 PNPLA3 SYTL2 SLC43A3 AP1M2 ST6GALNAC2 RHOBTB3 NECTIN3 ENC1 IFI27 CAPN2 AGR2 CKB KRT18 AHNAK2 RBM11 ADORA2B ATP8B1 VPREB3 CEBPD PRKCZ ARL4C LTBR TNFAIP3 CCDC80 IL13RA1 LYN JUP TIMP2 AJUBA POPDC3 MYO6 POGLUT3 ARHGAP29 BCAR3 AASS TACSTD2 TMEM131L PON2 FJX1 COL4A1 LAMC1 FHL2 NRROS BTK MYO1G RAB39B TMEM51 SLAIN1 SQOR DAB2 SNX7 GMFG JUN GPX7 SIT1 PHLDA1 RGS16 PLEK2 SOX9 ESRP1 BATF3 BLNK RASSF2 GALNT11 IGF2BP2 BACE2 GYPC CLDN7 SERINC2 LAPTM5 IQGAP2 TUBB3 TRIP6 HSPA2 EVI2A ITGA2 TSTD1 COL4A2 PPP3CC TNFSF13B EMB MND1 TUBB2B PLBD1 RILPL2 ELF1 SPOCK1 LRRC8C PALLD ELF3 SRGN IKZF1 DOCK11 VASN PRKAG2 PTPN6 EPCAM ADM SLC17A9 CDH3 TJP1 LOXL1 CAV1 DUSP4 CELF2 MET SLA EMP1 ST14 IFITM2 APOBEC3G CD44 GPX2 RHOH TRNP1 TNFAIP8 SVIL LAIR1 PLK2 CYTL1 GAS6 TMC4 RAB25 CNTRL VEGFC PLPP2 MTCL1 CD86 IGLL5 AHNAK STEAP2 SEMA3C IFITM3 PINK1 ARHGAP30 BCL2A1 S100A14 FZD6 CDS1 CTNNA1 CD3D PDLIM1 MGLL RGS13 TENM2 POU2AF1 LTB CBFA2T3 F3 SDC1 TRIM22 CD53 WIPI1 SIX4 EMP2 PRRG1 MYO1F WWC2 TASL HSBP1L1 AHR ITPRIPL2 PDGFA ALDH1A1 ARMH1 C16orf54 KRT8 CSK ASAP2 PIK3AP1 SPATS2L HOOK1 TUBB6 RPS4Y1 SPARC PRXL2A CDH2 CD79B SLC43A1 MAGED1 RFTN1 MATN2 TFPI FOXD1 CDKN2A PIM2 QPCT CKAP4 CHST11 SULF2 SLFN11 CALD1 SLC16A4 RASGRP2 GNA11 MARCKS AREG VAV1 HSPA1B MDK PTPRC MS4A1 MYO1B FES AIF1 S100A11 ARID3A RCSD1 TPBG TSPAN1 RIN2 NRIP1 INHBB DUSP23 ITGAL IFI30 NMU TM4SF1 SLPI CTTN MGMT MAP7 BLVRB LAMA3 HES1 CXCR4 IGFBP7 TUSC1 GDF15 FERMT3 TCEAL4 HPDL MICALL2 MAP4K1 IRF8 LEF1 HOXD13 GPR65 GIMAP2 SDC4 KCNK1 IFIT1 NNMT BAHCC1 SSBP2 PLPP3 CLECL1 SH3D19 MAP1B HLA-DQA1 SHTN1 DDX3Y HYI C19orf33 GRAMD2B CCL5 MLF1 LPXN AKAP12 OSBPL1A CXCL8 EFEMP1 GAS1 LOX PVRIG DHRS3 TNC SATB1 WWTR1 EPHA2 FSTL1 ITPR1 IGFBP3 FAM241B TRAF3IP3 SGK1 MECOM FAM117A CD151 ARHGDIB TNFRSF21 ANXA4 PSMB9 CRYAB GPRC5A HLA-DQB1 TSPAN8 ST8SIA4 CLDN1 HTATIP2 N4BP2L1 BCL11B PARVA CSF2RB IER5L EXT1 CTSV MITF AMIGO2 MNDA TIPE2 FBXO32 PXK HVCN1 TEAD4 TMEM45A ID2 TNFRSF17 IGFBP2 PIMREG TCF4 CARD8 KRT7 PRKD1 BST2 DNTT DAPP1 MOB3A LUM ACAP1 AMER2 SOWAHC EIF1AY TSPAN13 MIMS2 RTL8C NFIB HTRA1 METRN BIN2 PDP1 GPR183 MEX3A OAT SRPX NQO1 TCEAL3 PCDH9 RAB17 BAMBI HSPB8 SPRY2 GCSAM MYBL1 WDFY4 EPS8 DNAJC22 INHBE ADGRL2 CFL2 MYB GPR18 EBF1 FOXC1 NCKAP1 SDC2 TPD52L1 LAPTM4B MEST FMNL2 MFNG PLOD2 C1S RASAL3 TMSB15A CLEC2D LY75 TCEAL9 PTPRK NLRC5 NCF2 RND3 PLAT P4HA2 S100A16 TAF4B CTSZ GTF2IRD1 FBXO43 TSPAN4 NRN1 RHOC NINJ2 FERMT2 SHROOM3 WLS TMEM47 NLRC3 GSTA4 MYLK DLC1 APOBEC3B CAMSAP2 HCST RAB32 DOCK2 KLF4 LIMA1 ENAH ANXA3 SERPINE2 HMGN5 MCOLN2 CORO7 S100A2 STAP2 GLB1L2 TCIM SELENOW UACA GIPC1 KRT15 CMTM4 FAT1 ADA AFAP1 SYK P3H4 ID1 ALDH5A1 MANBAL ABCC3 SERPINE1 BCL9L FOSL1 CYSLTR1 VAMP8 NIBAN2 ACSL5 BLVRA FKBP10 AKR1C2 CORO1A MFAP4 PIR LGALS3 PLAU CD59 S100A6 TNF

Column: 41598_2025_23435_MOESM9_ESM.xlsx-GDSC_PDX_DNA_REPi_EMC-Gene_Symbol
Genes (708): SOX9 RABGAP1L GYPC P3H4 RAI14 AHNAK2 TMEM98 SELENOW GCSAM CTSV HCLS1 EFNA1 IQGAP2 HSPA1A S100A13 SYK CCDC28B CPE FAT1 FAM20C CLDN4 AHR BCL11B TIMP3 EFEMP1 PPP3CC RAG1 HOOK1 ADGRL2 TSPAN8 DUSP2 AKR1C1 FNDC3B LYN MDK COL8A1 POGLUT3 RUBCNL MEF2C NPDC1 RILPL2 ARID3A IGFBP2 WWC2 PREX1 UACA ENAH WWC1 PXDC1 ADA CTSB MAP7 NRROS DDR1 SLA SCARB2 NCF4 DHX32 FOSL1 RNF128 PTGR1 CRIP2 CTBP2 ACSL5 NUP210 XYLT1 GOLM1 WLS PAWR HSPA2 TMEM131L CTSL C3 IRF8 PPARG GALNT3 GAS6 DOCK11 DUSP4 MYO6 GULP1 EAF2 TPM1 MFAP4 SATB1 CTSZ SLC43A1 ID2 TJP1 PNPLA3 JAKMIP2 TWF1 CCND1 S100A6 PLAT MYB CD48 TNNT1 RFTN1 LY75 PTPRK NAV2 NIBAN2 METRN RASAL3 IFI30 FMNL2 BEND5 SDC2 CYFIP1 S100A14 STAT5A SSBP2 TPST1 GATA6 RUNX3 TMBIM1 LPXN HTATIP2 IL13RA1 PLAU SVIL NRIP1 GDF15 PSMB9 FZD6 NCKAP1 CNTRL CCDC80 PMP22 MANBAL RND3 FN1 TBC1D2 TRIM2 PRXL2A TBC1D10C POPDC3 EMP2 PCBD1 CKAP4 C19orf33 TCEAL9 CCN2 IFITM2 SCG2 PLS3 RAB34 ATP1B1 PRRG1 CRIM1 SNAI2 PAG1 DAB2 FSTL1 GLB1L2 FERMT2 BAIAP2L1 TACSTD2 TEAD4 NLRC5 RNASEH2B ASAP2 PTPN7 IFTAP CCN1 FNBP1 EPSTI1 TSPAN13 NUPR1 THBS1 IGLL1 EPS8 SLFN11 NLGN4X MID1 MTCL1 EVI2B CLIP4 PLCG2 MATN2 WIPI1 SRPX2 GTF2IRD1 LAMA3 CAPN2 SH3D19 SPRY2 AIM2 IGF2BP2 CXCR4 CHST11 BACE2 FBXO43 NECTIN2 NCF2 ARHGAP30 BCAR3 BLVRB EPHA2 PRSS23 MIMS2 KRT19 TCEAL3 CD9 ICAM2 PRKAG2 PYGL CCND2 RASEF BAHCC1 PAM CDKN2A GPX8 NMU AEBP1 MOB3A IFI6 SGCE RAB11FIP5 MEX3A GNG7 LOXL1 TLE1 ANXA1 DDX3Y PLEKHA1 CTDSPL FAM241B SQOR UPP1 ITPRIPL2 GAS1 LCP1 TGIF1 EMP1 NT5E SFN JUN BDNF AKR1C2 DOCK2 LAPTM5 CDH2 CXCL1 SDC4 ELF3 GIMAP2 TGFB1I1 CYFIP2 IER3 POU3F2 AREG HSPB8 RGS16 RHPN2 CNN3 TSPAN33 HVCN1 ARHGAP4 CTHRC1 CTTN KDELR3 TMEM45A DOCK8 MND1 MICALL2 THAP10 CTNNA1 PLPP2 HS3ST4 IL2RB ZNF22 GNA11 STARD10 TSPAN4 KRTCAP3 KLF4 SYTL2 TNF AKNA HTRA1 PHLDB2 MFNG ARHGAP45 CAMSAP2 MYO1B KRT80 CEP15 MITF QPCT SLC43A3 TUBB3 ST6GAL1 DENND2D EXT1 PVRIG SNX9 GPX2 ITGB2 MGST1 DCBLD2 CDH1 ID4 BMP4 BLVRA TSC22D1 RGS20 ALDH5A1 RAB39B MARCKS NTN4 GRAMD2B VIM PIR FOXQ1 TPBG BATF3 TGFBI ANXA3 LAMC1 ERRFI1 RCSD1 MYBL1 BAMBI TESC LSR RHOD NELL2 LIMA1 VAMP8 APOBEC3G WWTR1 PTPRF PLBD1 APP F3 CASP1 SDC1 MOCOS PLK2 ARHGAP29 PTPN6 PTK2 SERPINE2 ITPR1 MYLK INHBB CALD1 MGMT PRKCB PALLD TRIP6 RAB13 ADM GAS2L3 ABCC3 AFAP1 SUSD3 RBFOX2 ALDH1A1 GNG12 CAV2 SERPINB6 UGCG CELF2 LAPTM4B SPARC PROSER2 PDLIM1 N4BP2L1 CORO1A SIX4 AJUBA ITM2A SEMA3C TSPAN6 ARMCX2 ARHGEF5 BLM NQO1 GPRC5C ITGA4 YES1 STEAP1 ASPH TMEM51 DLC1 DKK1 IRAG2 TUBB2A ITGA2 RIN2 TANC1 MYO1G ANXA6 ASPHD1 RAC2 CYBA IGFLR1 LARP6 FKBP10 TMC4 COL4A1 IFI16 SERTAD4 LIMCH1 NRN1 EPCAM WDFY4 IFITM3 CFL2 TRIM22 FERMT3 ATF5 CARD8 PTPRC AHNAK CD3D AASS DHRS3 PLPP3 SERPINB1 ANXA4 HLA-DPA1 FAM117A ZNF462 LUM MYO1C CLDN7 ALDH1A3 POU2AF1 AXL DOCK10 COL3A1 P4HA2 BAG3 YAP1 RAB31 CD70 CD55 COL4A2 PRKCZ CD59 ME1 PLEKHO1 NFIB FRMD6 TNFAIP3 RASSF2 NLRC3 TM4SF1 GIPC1 BCL9L PLEK2 LRP11 RAB17 MEST MECOM PPIC S100A4 CAMK2N1 C1S HLA-DQB1 PARVA LMNA LGALS3 ARHGDIB LAMC2 SERPINE1 CEBPD TUBB6 BTK HES4 LTBR PAPSS2 TIMP2 HSPA1B CD74 ADAM9 PHLDA1 CENPV PDE7A GPC2 PIK3AP1 MBOAT2 RBM11 FGFBP1 ID1 SRPX CDC42BPB JUP TACC2 RRAS COL4A5 TIFA SLC38A5 CHI3L2 AMIGO2 MLPH TNFRSF21 PRKD1 P2RY10 BST2 IGLL5 ANXA2 KRT7 PDGFC MAP1B FLNC ADGRA3 CST3 P2RX5 FOS ANXA5 SLC17A9 SULF2 CLEC2D PLCL2 VASN SERPINH1 LOX CSK PTPN22 ENC1 TNFRSF12A PIMREG KRT18 TCIM ANKRD1 ADORA2B ACTN1 SLC16A4 STAP2 CAP2 TUSC3 MYOF LGALS3BP OSBPL1A CD53 SPINT2 AGRN SH2D3C HOXD13 AVPI1 FES ELF1 CKB CBFA2T3 VEGFC ACAP1 HEBP1 VPREB3 SPR ATP8B1 SHROOM3 PPM1H OAT AP1M2 NUDT11 SERINC2 BATF PMEPA1 ARHGEF10 ESRP2 MGLL MET KLK1 TFPI KLF5 ZNF711 HACD1 FOXC1 RAB25 CD276 APBB1IP TLCD1 FARP1 AKAP12 FTH1 RHOBTB3 RBM47 PIM2 LRRC8C ARMH1 CD44 MYO1F PLOD2 C1R MAP4K1 COL1A2 GNAI1 ITGA6 PPP1R26 HES1 WIPF1 FUCA2 PINK1 SACK1H ICA1 EGR1 TCF4 PXK TNC TOM1L1 S100A2 IFI27 IGFBP6 CORO7 CLIC3 PTPRM LGMN CNKSR3 MGST2 TRAF3IP3 SH2D4A TNFRSF11B IFIT1 TUBB2B NR2F2 PTGFRN FJX1 C16orf54 PCDH9 GSTA4 PNMA8A SMARCA1 PIK3CG RTL8C NECTIN3 GLCCI1 SRXN1 BEX4 SOWAHC TNFSF13B GPRC5A CCL3 FLI1 SEMA3A CDS1 SPATS2L CDCP1 TM6SF1 ITGB5 EDN1 TAF4B ITGB1 S100A10 RBM38 VAV1 SRGN MAGED1 KRT8 DSP SLAIN1 LAT2 GSN CSF2RB DEF6 HMGN5 CD151 BIN2 TNFAIP8 FAM114A1 UGT3A2 KRT15 S100A16 HYI E2F2 AGR2 CXCL2 ADAMTS1 GMFG SAMSN1 ST6GALNAC2 HLA-DPB1 PTN SH3PXD2B PXDN FBXO32 ST8SIA4 LAMB1 CTSS COL18A1 LEF1 CDH3 HLA-DMA FHL2 DUSP23 LAMB2 EMB MLF1 PDP1 B3GALNT1 ITGAL KRT81 GALNT11 RAB32 CLDN1 LMO2 DSG2 SHTN1 LYL1 APOBEC3B SGK1 SNX7 ST14 ATP9A

Column: 41598_2025_23435_MOESM9_ESM.xlsx-GDSC_PDX_EGFRi_EM-Gene_Symbol
Genes (873): CHI3L2 ASAP2 CAST RBFOX2 DOCK11 FOXF2 TNNT1 CBR1 JAG1 CELSR1 STC2 ZNF92 THAP10 EFEMP1 CTHRC1 S100A13 RHBDL2 PLIN2 S100A6 TUSC3 TRIB2 ZBTB38 PLAT APBB1IP IL20RB EFNA1 MMP14 NECTIN2 PMP22 CBFA2T3 AGRN TNFAIP8 MMP7 ENC1 EVI2B RAB25 SOX9 COL7A1 NLRC3 TBC1D10C PYCARD ARHGAP23 GPRC5C VIM RAC2 JUN PTGES CCDC28B WIPF1 PRSS8 NFKBIZ GNAI1 EPS8 SRPX2 GJB6 LGALS3BP MARCKS F11R TEX19 TMEM40 AQP3 PRSS16 PIK3AP1 PPP1R13L COL18A1 ARHGAP4 LCK BLVRB CDCP1 RGS16 LAPTM5 SELL RAB31 ITGA4 SERPINE1 ITPRIPL2 TMC4 TANC1 ACAP1 CNKSR3 JUP AMIGO2 PLEKHA1 C19orf33 ITGA2 C1orf116 IFTAP SNX24 LMNA GPX8 ANXA5 HLA-DPB1 CD83 MYO1C PTPN6 CD27 C1R SDC2 TMBIM1 LRP11 LARP6 ANO1 FZD6 ATP1B1 HTATIP2 JAG2 GNG7 EVA1A SIX4 LTBR NTN4 MEF2C DTX1 LOX TNFRSF12A CDH1 PTPN22 RHOBTB3 SRXN1 LGALS3 ZNF462 ELF3 AREG SGCE IFI16 MGST1 NRN1 NT5E CYFIP2 TUBB2A PLCL2 PPP1R26 RGS20 SACK1B DSC2 S100A2 HSPA2 HLA-DPA1 AGR2 DOCK2 TEAD4 CAP2 CDC42EP3 LAD1 INSM1 CAPG RAB11FIP5 TUBB3 WWTR1 LSR ZNF22 KRT23 TRIM29 CKAP4 TGFBR3 NECTIN3 MMP10 TUBB6 SYK FSTL1 KRT5 DKK1 TSPAN4 KRT17 EAF2 PTPRK CTSA MAP4K1 RRAGD LMO2 RCSD1 ZFP82 TRIP6 PLAUR FOXE1 ITGB2 GIPC1 PAG1 TJP1 N4BP2L1 ZNF107 CD48 P2RY10 INHBB ERRFI1 ALDH3A1 CD74 TSPAN6 E2F2 RUNX3 RAB17 IGLL5 NUP210 PRR15 FBXO27 OVOL2 LAMB3 AHR TBC1D2 LACTB2 GCNT3 GPRC5A SCEL DSC3 LIMA1 WLS AKAP12 MPZL2 RBM38 PLPP2 GAS2L3 TANC2 HES1 DENND2D USP43 ITGB1 FOS MICAL1 MYLK ARHGDIB GRAMD2B SH2D4A DACH1 TCF4 ANKRD1 MDK TNFRSF11B NRROS TRIM2 PTPN12 PLPP3 PNMA8A PIR PLEK2 SPR GPX2 THBS1 FAT1 PTPRC QSOX1 VEGFC NMU SSH3 ITGB6 TSPAN15 KHDRBS3 ANXA4 APOBEC3B TMEM98 GULP1 FARP1 LLGL2 F3 CORO1A SERPINF1 MIMS2 DHRS3 PXDC1 SQOR AKR1C2 SAA1 CLDN4 CTSB BACE2 RUBCNL MYO1B SNAI2 IFIT1 TLCD1 ACSL5 TRIM22 CD63 CTDSPL ITM2A GNAQ KLF5 MGLL CFL2 NPDC1 TUBA4A PRXL2C CHMP4C MLPH RFTN1 DSP COL4A2 SH3YL1 ITGA6 FYB1 HOXB2 ANXA6 GMFG FAP SEMA3A ALDH1A1 TINAGL1 CYP24A1 IGF2BP2 KLC3 FXYD3 P2RY2 CTSL CSF2RB HVCN1 HES4 PLCG2 PIMREG SEMA4A CNTRL AFAP1 LAMC2 ADAM9 RIMS3 NQO2 CLDN7 COL6A3 ICAM2 CNN3 COCH PI3 TCEAL3 SRPX FERMT1 SPINT1 RAB34 SDC1 GNPDA1 ADA SAMSN1 GYPC SLAIN1 IFI27 GRB7 ALDH3A2 CD276 TWIST1 MGAT4B GALNT11 BAG3 DUSP6 CTBP2 CEBPD MYO1G SERPINB1 MET RRAS MGST2 DHX32 ASPH TSPAN5 LAMA3 YAP1 CEP15 MYOF SFN YES1 SPATS2L ST14 KLK8 CTSV TGFB1I1 AP1M2 CYBA MXRA5 EMP1 CALB1 PPIC SQSTM1 FLNC RNF128 TSPAN8 GALNT18 AP1S2 LIMCH1 RASSF2 CAMK2N1 INPP1 CA2 ATF5 SVIL BAMBI KRT7 FCRLA CRY1 SCG5 SOWAHC TFAP2C BTG2 FRMD6 EGFR FBXO32 GRK3 DDR1 CST3 VPREB3 ARHGAP45 CDH2 COL8A1 CALD1 ID1 GCSAM EXT1 TAF4B GPNMB EPCAM AHNAK TFPI SYTL2 ANXA2 KRT19 SORL1 PLOD2 TIMP3 OPTN PDLIM1 CDC42BPB CXCL2 GAS6 EPHA2 POU2AF1 ANXA1 GAS1 MAP7 SMARCA1 RAB20 SDC4 WNT10A RASEF KRT14 COL4A5 STX2 RAB13 MND1 GALNT3 ME1 EPB41L4A IFITM1 SELENOM KRT81 NCF4 PLAU NIBAN2 FAM216A IL1B SNX9 PATJ WWC1 FOXQ1 KRT6A SOCS6 CD72 ADORA2B XDH CD59 ATP8B1 TP53I3 PNPLA3 RNASE4 IRF8 ADM POPDC3 SH3PXD2B PAWR RAB38 MAPK13 NUPR1 PLEKHO1 APP PALLD S100A10 RIN2 P4HA2 TM4SF1 MSANTD3 CTSH HLA-DMB TGFBI MLF1 PLK2 SULF2 TP63 BHLHE40 LY75 PRKCH EDN1 IGLL1 PRKAG2 KDF1 SERPINB6 DUSP23 OSBPL1A IRF6 CCN2 PSTPIP2 KCTD1 TGIF1 RAB32 LDLRAD4 PAPSS2 BATF TTC28 LGMN EML6 CSK DCK SPARC STARD10 CTTN S100A14 TNC NQO1 FYN VSNL1 FNBP1 CTSS APOBEC3G CEMIP2 SERPINE2 HSPA1B MTCL1 DDX60 HACD1 BDNF DLK2 S100A7 GBP6 DUSP1 TACSTD2 CELF2 FAM20C DMKN RFXAP ESRP2 FCGRT BCL7A CORO2A TESC MOCOS IRX2 GIMAP2 KRT80 RABGAP1L ERP27 MITF TPM1 SPINT2 EVL PLOD1 TIFA CD3D PKP1 TAF5 SACS TUBB2B IL13RA1 PRAME C1orf198 DSG2 CYFIP1 NR2F2 CD53 AKR1C1 COL4A1 AJUBA C16orf54 VAMP8 EPPK1 ZNF100 FNDC3B METRNL TRIM47 ABLIM1 SGK1 ALDH1A3 DNAJC12 PROSER2 FOXA1 GDF15 CHN1 GRAP FKBP10 SELENOW RND3 LAMB1 PDGFC ABCC3 PYGL ITGAL PRXL2A GLCCI1 KRT15 LUM KRT4 BLVRA FTH1 CD22 GRHL1 NFIB DOCK10 MUC20 DUSP5 GTF2IRD1 ZNF165 ARHGEF10 ARMCX2 FGD6 KLF4 MATN2 PRRG1 CBR3 AKNA PCBD1 PHLDA1 SEMA3C DEF6 PHLDB2 CDH3 TRAF3IP3 ARRDC1 LYPD6B TMEM45A TMEM131L FOXC1 PLS1 ENAH MBOAT2 CXCL16 GSTA4 ALDH5A1 SYTL1 ARHGAP29 PCDH9 CFAP251 C1S PKP2 TIMP2 BMP4 FGFR3 ITGB5 DCBLD2 PYGB GSN MB SUSD3 OCIAD2 LPXN SPRR1B MYO6 CTNNA1 PTGR1 CD44 RIPOR2 MXRA7 LCP1 SLC44A3 ATP9A TNFRSF21 TSPO LY6D ZCCHC7 KRTCAP3 BASP1 CXCR4 FLI1 CRAT SPRY2 FAM114A1 LYPD3 OAT PLBD1 STEAP1 SH2D3A LAPTM4B TJP2 DPYSL3 BAIAP2L1 ATAD5 LAMA5 LAMC1 BIK UCHL1 EPS8L2 SCARB2 PTK2 CHGA RHOD MFNG UPP1 SLC67A1 LGALS1 PKP3 C3 CLDN1 HCLS1 GRB10 ADRB2 ELF1 ARHGAP30 TMPRSS4 DUSP2 SERTAD4 IRAG2 SLA MAP1B POGLUT3 ASS1 IFITM3 MISP ARMH1 GJB5 CRABP2 P2RX5 SLC43A1 FERMT2 GJB2 HEBP1 ANXA3 BNC1 DOCK8 GNG12 RASAL3 LDAF1 FGFBP1 ZNF750 CAV2 HSPA1A KRT6B RAI14 PARVA WDFY4 FN1 LOXL1 TWF1 SNX7 KRT18 PTGFRN TSPAN13 NAV2 RNF182 SHTN1 MICALL2 ANK3 S100A16 ST6GAL1 PRSS23 GEM QPRT AK4 BEX1 LRRC1 EHF LAMB2 CLIC3 RAG1 MT1E GOLM1 TOM1L1 CTSZ GATA6 COL17A1 HPCAL1 CCND1 CLEC2D PRKD1 DAB2 KLK5 CD109 SAT1 PRKCZ SERPINH1 MID1 NHSL3 AXL HES6 FHL2 PDE7A CPE STAP2 HMGB1 CASP1 KRT13 P3H4 CD9 FOSL1 AHNAK2 CAPN2 PMEPA1 SSBP2 NIBAN3 TCEAL9 ADGRA3 ZEB1 PTPRF LYL1 SH2D3C DSG3 FAT2 TLE1 EMB LATS2 RHPN2 CDS1 TMEM51 PIK3CG CCN1 PRKCB IGFBP6 PAM CKB SERPINB2 RNF130 FZD7 CASP4 FUCA2 ACTN1 OTUD1 AVPI1 SRGN PPARG NCKAP1 CXCL1 CCDC80 HOOK1 MARVELD3 ZNF101 FAM117A PVRIG DNAJA4 HLA-DMA MECOM IER3 RBM47 VAV1 PLSCR1 PTPRM RNASEH2B HTRA1 CD151 SACK1H KRT8 SHROOM3 TPBG DUSP4 RTL8C SCG2 GNA11 STAMBPL1 FERMT3 EMP2 ASPHD1 MYB UACA BCAR3 EGR1 TES LITAF LY6K ARHGEF5 TENT5A LEF1 CADM1 BTK PLAAT4 RHOV COL1A2 SERINC2 CRYBG2 PLS3 KDELR3 GBP3 ST6GALNAC2 DLC1 LAT2

Column: 41598_2025_23435_MOESM9_ESM.xlsx-GDSC_PDX_EGFRi_EC-Gene_Symbol
Genes (1018): INSM1 EVI2A DDR1 CELF2 ST14 SRPX ASAP2 LGALS3BP TSPAN1 JAG1 PNMA8A SCARB2 TUBB2B GIPC1 CMTM4 PRKCB SACS CALD1 EMP2 LYL1 S100A6 MISP ZNF22 HACD1 EPS8 CD22 TCEAL3 PLBD1 DCK AHR CXCL2 RTL8A LY6K MYLK CTSA LURAP1L RFTN1 SOWAHC FAM114A1 STAP1 TJP1 BDNF GSN IL1A GALNT11 FHL2 TP63 FST AKR1C2 KLF5 CLDN4 IER5L BLK PROCR HES6 NRN1 C1orf198 CYBA CD83 TFPI SLC43A1 ALDH3A1 SLAIN1 CA2 TRIM29 NCKAP1L IL20RB LARP6 EMB SDC2 FOSL1 RNASE4 METRNL ENC1 ARHGEF10 CTNNA1 GIMAP2 WIPF1 LAMB2 TEX19 CRAT FAT1 OVOL2 CD44 MITF ELF1 CD38 GPX8 KRT4 PLIN2 TCEAL4 PIK3CG KLHL6 TACSTD2 GEM ADAM9 SERPINH1 CHI3L2 S100A13 TP53I3 PLOD1 HSPA2 LAPTM4B PLOD2 SACK1B SERPINE2 GPRC5A ALOX5AP EPS8L2 CTSL PLPP3 GCNT3 SGCE SPRR1B NPDC1 STC2 ABCC3 GRAP KRTCAP3 KLC3 ENAH CAV2 BAIAP2L1 JUP TRIM22 POPDC3 KRT15 CD3D PRSS8 MT2A DNTT SQOR SERPINF1 SDC4 FBXO27 KRT6B PCDH9 P3H4 ARRDC1 SERPINE1 CTSS HTRA1 GULP1 PLEKHO1 GBP6 TSPAN13 PDLIM1 PTPRK LY6D RAB25 CD27 PARVA AMIGO2 MAPK13 PTPN12 JUN RAI14 RNF128 CBR3 E2F2 TNFRSF21 RIMS3 GRAMD2B RHOV GAS2L3 RAB13 LRP11 SELENOW FOXQ1 SPINT1 SELL MARCKS MAP1B CTHRC1 TSPAN5 DKK1 IL1B GNG12 BACE2 CXCL1 GJB5 NCKAP1 MDK RUNX3 WLS MYOF TWIST1 FSTL1 VPREB1 SORL1 LY75 LGALS3 GCSAM CSTA OTUD1 FGFBP1 PPP1R26 DOCK8 ICAM2 TANC2 ADRB2 WNT10A MS4A1 POU2AF1 CAPN2 PRSS16 CORO2A S100A8 HLA-DPB1 KDELR3 CKB GPR87 TPM1 ZNF92 ESRP1 MND1 CCN2 TFAP2C C1orf116 TPBG MATN2 LSR BCL7A HSBP1L1 DDX60 COL6A3 SNX7 CST3 CHMP4C HLA-DPA1 WWC1 P2RY8 AKAP12 HEBP1 CPE CD300A IRF6 SHTN1 PRKAG2 ALDH1A3 SIT1 RASEF UACA LAMB1 ZFP82 FAP CYP1B1 PRR15 SVIL PDGFC NRROS TES OAT TGFB1I1 CD72 PPARG SYTL1 ACAP1 IRF4 RGS13 MLF1 YPEL1 ZNF671 LY86 RASGRP2 CAST CD9 CD63 TIMP1 WDFY4 RHOD SEMA3A GNG7 ZNF462 CAV1 EHF UPP1 TRIB2 FTH1 SCG5 CD53 DTX1 AP1M2 CCND1 CLECL1 RFXAP TJP2 C16orf54 COL17A1 ADORA2B LATS2 ARHGAP45 SAT1 THAP10 PON2 MLLT11 SPN C3 ATAD5 CAMK2N1 GALNT3 ZNF165 CDC42BPB RBM47 NFKBIZ LAMC2 LYPD6B ARHGAP29 DUSP6 PMP22 SPATS2L TESC YAP1 MMP14 COL4A5 DACH1 CHN1 YES1 PRXL2A TCF4 OSBPL1A MAGEH1 PRKCZ VIM SPARC CD151 EAF2 TINAGL1 ZBED2 CRY1 DNAJC12 USP43 SCEL NQO2 CCDC80 ASS1 QSOX1 MET KLF4 RAB31 MYO1B MICALL2 BACH2 CAP2 TRIM47 GBP3 SNX9 GPR65 SLA GDF15 RUBCNL CDC42EP3 MEF2C DTX4 ASPH IFIT1 PVRIG STX2 GALNT18 OPTN TMEM45A SH3YL1 CYP24A1 IGLL5 LDOC1 IRAG2 NAV2 RGS20 FZD7 ADGRA3 APOBEC3G TPD52L1 C1R PLAT SRPX2 PLS1 TUBB6 MAL2 FOXF2 FAT2 EPPK1 SUSD3 PKP2 CYFIP2 VGLL1 CTSZ SNAI2 AK4 PLS3 TIMP3 ATP8B1 S100A11 PDZK1IP1 CSK CTDSPL ALDH3A2 NIBAN3 GJB3 CKAP4 STAMBPL1 GPX7 GAL SAA1 RAB33A EXT1 TCEAL1 NR2F2 FAM20C CST6 RNASEH2B GRHL1 KRT18 RBM38 BHLHE40 PRSS23 MOCOS GAS1 TSPAN4 PLK2 RAB11FIP5 ST6GAL1 MGST3 RAB32 KRT13 TSPAN8 DEF6 PI3 CDH1 FGFR3 ZNF101 EVA1A GATA6 TMEM158 HSPA1B DLC1 RRAS COXFA4L3 KHDRBS3 MT1E HCST HPCAL1 RABGAP1L LY96 SACK1A EPB41L4A TBC1D2 SH3BGRL CTSB PTPN22 PRRG4 LDLRAD4 NUPR1 CD69 EPHA2 KRT80 CORO1A F11R TAF5 PPP1R13L ITGA2 C1S RAB38 ITM2A HLA-DRA GJB2 LEF1 GRB10 FARP1 ITGA6 CFAP251 HVCN1 EFEMP1 GMFG PHLDB2 CADM1 ZCCHC7 RAB20 ALDH5A1 SHROOM3 GPR18 CNKSR3 ARHGAP15 DHX32 PRAME CTBP2 NLRC3 SPRY2 GNAQ NUP210 GOLM1 PAPSS2 MSANTD3 TNFSF10 COL4A1 PKP1 SPINT2 CD276 DAB2 PTPRCAP NCF4 KRT7 AIF1 TIMP2 DOCK2 ATP9A FOXC1 TMEM51 CD52 PSTPIP2 ATF5 RASAL3 TMPRSS4 DCBLD2 IRX2 FOXD1 ARHGAP23 KRT8 TNFRSF12A EMP1 KRT5 ARHGDIB NREP MID1 S100A2 IFITM3 TANC1 MUC20 FAM216A CDH3 P2RY10 IGLL1 N4BP2L1 MMP7 LGMN TMSB15A HLA-DQA1 FOXA1 F3 ANXA6 PROSER2 IL18 DSC3 FLNC CLMB PDGFA ARHGAP4 TLE1 CLDN7 TRIM2 TAF4B ITGB2 DSC2 RTL8C RNF130 FYB1 DUSP23 BAG3 LRRC1 AXL IGF2BP2 LUM CNRIP1 NT5E SULF2 BASP1 DLK2 SFN BCAR3 KLK5 CD48 S1PR5 IFITM1 IFI27 HOXB2 EFNA1 ZNF100 MYO6 CRYAB XDH RASSF2 KRT19 PTK2 LOX TMEM40 CCR7 TWF1 S100A14 AQP3 ADIRF COL7A1 CBR1 CHGA SAMSN1 SDC1 RGS16 S100A10 CNTRL SASH3 MFNG CXCR4 TMEM98 BLNK MMP13 GRK3 TGFBR3 S100A16 CDCP1 RAB17 CCN1 DOCK10 KCTD1 PRKCH FERMT2 TNC NECTIN3 GNG11 CDH2 S100A7 ADM ME1 AHNAK2 PALLD PTHLH EPCAM MECOM CBFA2T3 TESPA1 IER3 CTSH LMNA MXRA7 RCSD1 TCL1A MCOLN2 ARMH1 MPZL2 POGLUT3 ZNF750 CAPNS2 PTPN6 RHOC DNAJA4 LCP1 RAC2 LAPTM5 LIMCH1 IL21R FCGRT AHNAK SLC44A3 MAP7 ACSL5 CD79B TIPE2 RHOBTB3 PDE7A FNDC3B VEGFC PIMREG GNAI1 CD79A THBS1 CELSR1 MTCL1 FCRLA HES1 PPIC LTBR FLI1 DOCK11 ITGB1 KRT6A P4HA2 CTTN LTB GTSF1 MIMS2 PTGFRN DSP CYFIP1 SMARCA1 SRXN1 P2RX5 KRT23 PTPRC GPX2 TIFA PRRG1 LDAF1 RIN2 SGK1 JCHAIN MAP4K1 NIBAN2 CRYBG2 BEX3 OLR1 TENT5A LGALS1 WWTR1 LOXL1 ARMCX2 ELF3 CD74 KRT14 JAG2 PTGES SNX24 EVI2B COL8A1 TRAF3IP3 ARHGAP30 CASP4 APOBEC3B PATJ ANXA1 AGRN LCN2 HLA-DMA FOS PAM ZBTB38 ACTN1 KCNK1 MICAL1 LAD1 HOOK1 TNFRSF11B PAG1 MBOAT2 PHLDA1 RAG1 ITGA4 LAT2 SH2D4A CXCL8 TUSC1 STARD10 HES4 AKR1C1 ZEB1 PIK3AP1 UCHL1 BAMBI BNC1 NQO1 LCP2 VSNL1 TUBA1A DUSP2 GJB6 BEX1 CEMIP2 CRABP2 SYK C19orf33 ZNF107 COL18A1 AKNA TUBA4A EBF1 RHOH BMP4 RAB34 ANKRD1 LACTB2 IGFBP7 MGLL PMEPA1 FGD6 GAS6 ADA GSTA4 SERPINB6 MARVELD3 ARHGEF5 HTATIP2 NHSL3 SERINC2 LMO2 SLPI TMEM131L ANXA3 ARL14 IFTAP TSTD1 MYO1G TMEM47 FZD6 HCLS1 LYPD3 NTN4 SH2D3A PCBD1 SPR GLCCI1 SYTL2 TNNT1 CD19 HLA-DMB RBFOX2 SERPINB1 MGST1 GNA11 LCK CLEC2D AGR2 FN1 ARHGAP19 SACK1H AREG FRMD6 ALDH1A1 SERPINB2 SH2D3C GNPDA1 ATP1B1 STEAP1 SLC67A1 TRIP6 FAM117A SCML1 ERP27 ITGB6 PLCL2 S100P PLAUR CXCL16 TASL CDS1 SEMA4A NMU SEMA3C PLEK MMP10 SOCS6 LPXN TUSC3 IFI16 MYO1C ST6GALNAC2 NFIB AP1S2 BLVRA DPYSL3 HSPA1A PPP1R14C FOXE1 ID1 TLCD1 TSPO TMBIM1 RHBDL2 ESRP2 KRT17 LAMA3 TEAD4 CTSV FYN KDF1 PIR LIMA1 TRNP1 ASPHD1 VPREB3 IGFBP3 FKBP10 GYPC PYGB RRAGD PRXL2C KRT81 PERP ANXA5 BLVRB DENND2D CCDC28B SSH3 AFAP1 EVL EDN1 DUSP1 LAMB3 EGR1 CSF2RB TSPAN15 TNFRSF17 CEP15 S100A9 CFL2 FERMT1 IGFBP6 CD59 PTPRM INPP1 GCHFR LST1 CLDN1 SERTAD4 BTK CEBPD FERMT3 PLAAT4 RIPOR2 SRGN CYTIP COCH STAP2 DAPP1 IL13RA1 RND3 FUCA2 RAG2 PYGL PTGR1 TNFAIP8 SQSTM1 GRB7 APP ERRFI1 TSPAN6 SPOCK1 NNMT MGAT4B PTPRF LITAF COL4A2 PLPP2 BTG2 TBC1D10C PLEKHA1 SERPINB5 MXRA5 TOM1L1 DUSP4 RNF182 SSBP2 PXDC1 TTC28 SCG2 CAPG PKP3 FXYD3 ANXA2 DMKN PLSCR1 APBB1IP TGFBI ITPRIPL2 TCEAL9 HMGB1 GPRC5C TM4SF1 SIX4 QPRT NECTIN2 BATF LAMC1 CLIC3 FBXO32 EML6 MLPH AVPI1 EGFR ITGAL FNBP1 TUBB2A COL1A2 LLGL2 CALB1 PNPLA3 ANK3 MGST2 CD109 DSG3 KLK8 IKZF1 DUSP5 PRKD1 PLEK2 DHRS3 PHLDA2 AJUBA BIK TGIF1 SH3PXD2B GTF2IRD1 MYB ITGB5 CNN3 PLAU IRF8 OCIAD2 DSG2 TUBB3 VAV1 ANXA4 SOX9 TMC4 VAMP8 P2RY2 CASP1 SPP1 PLCG2 INHBB EMP3 RHPN2 CD37 PAWR LAMA5 ANO1 MB ARL4C ABLIM1 PYCARD WFDC2 SMAGP GPNMB
